Paper: PMC9509178
Source: Rummagene, which extracts columns of genes from supplementary tables. Genes are given as human symbols even where the study used another organism, and not in the table's order.

Column: medi-101-e30661.nxml--Genes_symbol
Caption: The PPI network of the 36**2**  Top 10 Hub genes identified in the PPI networkCXCL8TLR2CXCL1ICAM1CXCR4FPR2SELLPTENTREM1LEP
Genes (10): CXCL1, CXCL8, CXCR4, FPR2, ICAM1, LEP, PTEN, SELL, TLR2, TREM1
